Paper: PMC6896273
Gene lists read by software from the paper's tables and supplementary files (Rummagene). Names were converted to human gene symbols, whatever the organism studied; row order is not kept.

Column: mmr-21-01-0311.nxml--Gene_symbol
Caption: total of 8 hub genes were identified and these hub genes were presented in **Table III**  Functional roles of 8 hub genes with degree ≥10PBKRAP1AGNASCOPZ2KLF4BACE1COL12A1RAB39B
Genes (8): KLF4, RAB39B, COL12A1, RAP1A, BACE1, COPZ2, GNAS, PBK
